Paper: PMC13703607
Source: Rummagene, which extracts columns of genes from supplementary tables. Genes are given as human symbols even where the study used another organism, and not in the table's order.

Column: v1.xml-Table_1-Gene
Genes (8): SNAI1 VIM ZEB1 CDH1 DPP4 MME GAPDH ABL1
